Paper: PMC4771175 (part 16 of 21)
Source: Rummagene, which extracts columns of genes from supplementary tables. Genes are given as human symbols even where the study used another organism, and not in the table's order.

Column: pcbi.1004765.s016.xlsx-A_Reactome_gene_lists-Unnamed_309
Genes (46): CARM1, CD28, DEFA1, GALNT3, GNB4, HSD3B2, IFNA21, IPO8, IRS2, KBTBD7, MCHR1, MFN1, NELFA, OAS2, OPTN, OR5B2, P2RY2, PDGFA, PPP2R5B, PSMA7, PTPRA, RASGRP3, RHOU, RPN1, RRAGB, RUNX1, SPRED1, SPRED3, SPRY2, SUPT4H1, TLN1, TNRC6A, TRAT1, TRIB3, TSC2, TSHB, TTC8, UBB, UBC, USO1, VAV3, VWF, WASF3, WWOX, YWHAB, ZNF263

Column: pcbi.1004765.s016.xlsx-A_Reactome_gene_lists-Unnamed_310
Genes (44): CAT, CD55, DEFA3, GALNT4, GNB5, HSD3B7, IFNA4, ITCH, JARID2, KCNQ2, MCHR2, MFN2, NELFB, OAS3, OR5B21, ORC1, P2RY4, PDGFB, PPP2R5C, PSMA8, RAC1, RASGRP4, RHOV, RPN2, RRAGC, RYR1, SPRED2, SPTA1, SUPT5H, TNRC6A, TNRC6B, TRIB3, TSC2, TSHR, TUBA1A, UBA52, UBC, VAMP2, VAV1, VCL, WDR83, WWP1, YWHAZ, ZNF264

Column: pcbi.1004765.s016.xlsx-A_Reactome_gene_lists-Unnamed_311
Genes (42): CAV1, CD80, DEFA4, GALNT5, GNG10, HSPG2, IFNA5, ITGA4, JUNB, KCNQ3, MGLL, NELFCD, OASL, OR5B3, ORC2, P2RY6, PDGFRA, PPP2R5D, PSMB1, RAF1, RBX1, RHPN1, RRAGD, RYR2, SAE1, SPRED3, SPTAN1, SV2A, TNRC6B, TNRC6C, TSC2, TUBA4A, UBA52, UBB, UTS2, VAMP7, VAV1, VCL, VEGFA, YAP1, YWHAB, ZNF266

Column: pcbi.1004765.s016.xlsx-A_Reactome_gene_lists-Unnamed_312
Genes (42): CBR1, CD86, DEFA5, GALNT6, GNG11, IDH1, IFNA6, ITGAL, KARS1, KDR, MLN, MMP1, NELFE, OR5C1, ORC3, PAQR3, PDGFRB, PDYN, PPP2R5E, PSMB10, RAP1A, RHOA, RHPN2, RYR3, SAR1B, SCMH1, SPTA1, SPTB, SV2B, TNRC6C, TRAT1, TUBB, UBA52, UBB, UBC, UTS2B, VAMP8, VCL, VEGFB, VWF, YWHAB, ZNF267

Column: pcbi.1004765.s016.xlsx-A_Reactome_gene_lists-Unnamed_313
Genes (40): CBS, DEFA6, GALNT7, GNG12, IDI1, IFNA7, ITGAV, KAT2A, MLNR, MMRN1, NEURL1, OR5D13, ORC4, PDGFA, PEA15, PENK, PRIM1, PSMB11, RAP1B, RICTOR, ROCK1, SBSPON, SCNN1A, SEH1L, SHTN1, SPTAN1, SPTBN1, SV2C, TRAT1, TREM2, TUBB4A, UBB, UBC, UTS2R, VAV1, VEGFC, VPS25, VWF, WDR83, ZNF268

Column: pcbi.1004765.s016.xlsx-A_Reactome_gene_lists-Unnamed_314
Genes (39): CDC14A, DEFB1, GALNT8, GNG13, IDI2, IFNA8, ITGB1, KAT2B, KIF4A, KYAT1, MPL, NEURL1B, OR5D14, ORC5, PDGFB, PEBP1, PF4, PRIM2, PSMB2, RAPGEF2, RIT1, ROCK2, SCFD1, SCNN1B, SERPINH1, SPTB, SPTBN2, SYT1, TRIB3, TUBB4B, UBC, VAV1, VCL, VPS28, VWF, WDR83, XCL1, YWHAB, ZNF273

Column: pcbi.1004765.s016.xlsx-A_Reactome_gene_lists-Unnamed_315
Genes (39): CDC14B, DEFB103A, GALNT9, GNG2, IFNB1, INPP4A, IRAG1, ITGB2, KHSRP, KIF4B, KYAT3, MTNR1A, NFKB1, OR5D16, ORC6, PDGFRA, PFN1, PMCH, PRKACA, PSMB3, RASA1, RIT2, ROPN1, SCMH1, SCNN1D, SIRT1, SPTBN1, SPTBN4, SYT2, TSC2, TUBG1, USP8, VCL, VPS36, VWF, WASF1, XCL2, YWHAB, ZNF274

Column: pcbi.1004765.s016.xlsx-A_Reactome_gene_lists-Unnamed_316
Genes (38): CCNC, CDC20, DEFB104A, GALNTL5, GNG3, INPP4B, ITGB5, KIT, MTNR1B, MYB, NFKB2, OR5D18, PAFAH1B1, PDGFRB, PFN2, PNOC, PRKAR2B, PSMB4, RASA2, RPS27, RPS27A, SCNN1G, SEC13, SOD1, SPTBN2, SPTBN5, TAF1, TRMT9B, TUFM, TYROBP, UBA52, VAV1, VPS37A, VWF, WASF2, WDR83, XCR1, ZNF28

Column: pcbi.1004765.s016.xlsx-A_Reactome_gene_lists-Unnamed_317
Genes (38): CD320, CDC25C, DEFB105A, GALNTL6, GNG4, INPP5D, ITGB7, KITLG, KRABD3, NET1, NFE2, NFKBIA, OR5F1, PCM1, PEA15, PHB1, POMC, PRKCA, PSMB5, RASA3, RPS6KA1, RTKN, SEC16A, SEH1L, SOD2, SPTBN4, SRC, TAF10, UBA52, UBB, UNC119B, VCL, VPS37B, WASF3, WDR83, XK, YWHAB, ZNF282

Column: pcbi.1004765.s016.xlsx-A_Reactome_gene_lists-Unnamed_318
Genes (36): CD36, CDC37, DEFB106A, GANAB, GNG5, INPP5E, ITK, KL, KRABD4, NFKBIB, NGEF, NOS1, PCNA, PEBP1, PIP5K1C, PPBP, PRKCB, PSMB6, RASA4, RPS6KA2, SCAI, SEC16B, SGK1, SOD3, SPTBN5, STAM, SYK, TAF11, UBB, UBC, VPS37C, VWF, WDR19, WDR83, YWHAB, ZNF285

Column: pcbi.1004765.s016.xlsx-A_Reactome_gene_lists-Unnamed_319
Genes (36): CD44, CDC42, DEFB107A, DYNC2I2, GAS6, GNG7, INPP5J, ITPR1, KLB, LAGE3, NMB, NMT1, NOS2, OR5H1, PCNT, PELI1, PITPNA, PPY, PSMA1, PSMB7, RASAL1, RPS6KA3, SEC13, SEC22A, SGK2, SP1, SRC, STAM2, SYNGAP1, TAF12, UBC, VAV1, VPS37D, WDR83, YWHAB, ZNF286A

Column: pcbi.1004765.s016.xlsx-A_Reactome_gene_lists-Unnamed_320
Genes (35): CDA, CDC42EP2, DEFB108B, GATA4, GNG8, INPP5K, ITPR2, KLF4, LAMTOR1, NMBR, NMT2, NOS3, OR5H14, PDS5A, PELI2, PLCG1, PRLH, PSMA2, PSMB8, RASAL2, RPS6KA5, SEC22B, SEH1L, SGK3, ST13, STAT1, SYNGAP1, TAF13, TEK, VAV1, VCL, VPS4A, WDR35, YES1, ZNF287

Column: pcbi.1004765.s016.xlsx-A_Reactome_gene_lists-Unnamed_321
Genes (35): CDC42EP3, CDIPT, DEFB110, DYNC2I1, GATA6, GNGT1, IGH, INPPL1, ITPR3, KLF5, LAMTOR2, NMS, NOTCH1, NRAS, OR5H15, PDS5B, PELI3, PLXNA1, PRLHR, PSMA3, PSMB9, RASAL3, RPS6KB2, SEC22C, SFN, SLC10A6, STAT3, TAF1L, TEK, THEM4, VAV2, VPS4B, VWF, YWHAB, ZNF3

Column: pcbi.1004765.s016.xlsx-A_Reactome_gene_lists-Unnamed_322
Genes (33): CDC42EP5, CDK19, DEFB112, GCG, GNGT2, INSIG1, KEAP1, KRAS, LAMTOR3, NMU, OLR1, OR5H2, PHB1, PHF8, PLXNA2, PROK1, PSMA4, PSMC1, RASGEF1A, SEC23A, SGO1, SH3GL2, SLC11A1, STAT5A, SUZ12, TAF2, THEM4, TLN1, VAV3, VTA1, WDR83, YWHAE, ZNF30

Column: pcbi.1004765.s016.xlsx-A_Reactome_gene_lists-Unnamed_323
Genes (34): CDC73, CDK8, DEFB113, ELOC, GCNT1, GNRH1, INSIG2, KIF11, KSR1, LAMTOR4, NMUR1, NPM1, OR5H6, ORAI1, PIAS1, PIAS4, PLXNA3, PROK2, PSMA5, PSMC2, RASGRF1, SEC23IP, SGO2, SHC1, SLC11A2, STAT5B, TAF3, TLN1, TNRC6A, VCL, YIPF6, YWHAB, YWHAG, ZNF300

Column: pcbi.1004765.s016.xlsx-A_Reactome_gene_lists-Unnamed_324
Genes (32): CDCA8, CDO1, DEFB114, ELOB, GCNT3, GNRH2, KDSR, KIF15, KSR2, LAMTOR5, NMUR2, NR4A1, OR5I1, P2RX1, PIK3CA, PKMYT1, PLXNA4, PROKR1, PSMA6, PSMC3, RASGRF2, SEC24A, SHC2, SKA1, SLC12A1, STAT6, TAF4, TNRC6A, TNRC6B, VWF, YKT6, ZNF302

Column: pcbi.1004765.s016.xlsx-A_Reactome_gene_lists-Unnamed_325
Genes (32): CDH1, CDS1, DEFB115, GCNT4, GNRHR, KIF18A, KPNB1, L1CAM, LARS1, NPB, NRAS, OR5J2, P2RY1, PIK3CB, PLK1, PLXNB1, PROKR2, PSMA7, PSMC4, RASGRP1, SEC24B, SHC3, SKA2, SLC12A2, SYNGAP1, TAF4B, TERF1, TNRC6B, TNRC6C, WDR83, YWHAB, ZNF304

Column: pcbi.1004765.s016.xlsx-A_Reactome_gene_lists-Unnamed_326
Genes (29): CDH5, CDS2, DEFB116, KIF20A, LAMA1, LARS2, LBR, NPBWR1, NRG1, OR5K1, P2RY12, PIK3CD, PLK4, PLXNB3, PSAP, PSMA8, PSMC5, RASGRP2, SEC24C, SLC12A3, SOS1, TAF5, TEK, TERF2, TNRC6C, TRAT1, YWHAB, YWHAE, ZNF311

Column: pcbi.1004765.s016.xlsx-A_Reactome_gene_lists-Unnamed_327
Genes (30): CDK1, CEL, GCNT7, GPBAR1, KIF22, LAMB1, LCAT, LCMT2, NPBWR2, NRG2, OR5K2, PDE10A, PIK3R1, PLXNC1, PMF1, PSMB1, PSMC6, PTAFR, RASGRP3, SEC24D, SLC12A4, SOS2, SPRED1, TAF6, TERF2IP, THBS1, TRAT1, TREM1, YWHAG, ZNF317

Column: pcbi.1004765.s016.xlsx-A_Reactome_gene_lists-Unnamed_328
Genes (31): CDK5, CEMIP, DEFB118, GFER, GPER1, KIF23, LAMC1, LCLAT1, LRPPRC, NPFF, NRG3, OR5K3, PDE11A, PIK3R2, PLXND1, POLA1, PSMB10, PSMD1, PTCH1, RASGRP4, SEC31A, SLC12A5, SPC24, SPRED2, TAF9, TFDP1, THBS2, TREM2, TRIB3, YWHAH, ZNF320

Column: pcbi.1004765.s016.xlsx-A_Reactome_gene_lists-Unnamed_329
Genes (31): CDK8, CEPT1, DEFB119, GFPT1, GPR132, KIF26A, LAMTOR2, LDLR, LSM1, NPFFR1, NRG4, OR5K4, PDE1A, PIK3R3, POLA2, PPP2CA, PSMB11, PSMD10, PTCH2, RBX1, SEH1L, SLC12A6, SPC25, SPRED3, TAF9B, THBS3, TINF2, TRIB3, TSC2, YWHAQ, ZNF324

Column: pcbi.1004765.s016.xlsx-A_Reactome_gene_lists-Unnamed_330
Genes (30): CDK9, CERK, DEFB121, GFPT2, GPR17, KIF2A, LAMTOR3, LDLRAP1, LSM10, NPFFR2, OR5L1, PDE1B, PIN1, POLD1, PPP2CB, PSMB2, PSMD11, PTGDR, RELA, SEL1L, SLC12A7, SPDL1, SPTA1, TBP, THBS4, TNFRSF21, TSC2, UBA52, YWHAZ, ZNF324B

Column: pcbi.1004765.s016.xlsx-A_Reactome_gene_lists-Unnamed_331
Genes (30): CDKN1A, CERS1, DEFB123, GGA1, GPR18, KIF2B, LAT, LGMN, LSM11, NPS, NUP107, OR5L2, PDE2A, PLCG1, POLD2, PPP2R1A, PSMB3, PSMD12, PTGDR2, RICTOR, SEMA5A, SLC13A1, SPTAN1, SRC, TCEA1, THEM4, TNIK, TYROBP, UBB, ZNF331

Column: pcbi.1004765.s016.xlsx-A_Reactome_gene_lists-Unnamed_332
Genes (31): CDKN1B, CERS2, DEFB124, ELOC, GGA2, GPR31, IGL, KIF2C, LEFTY1, LHB, LSM2, NPSR1, NUP133, OR5M1, PDE3A, PML, POLD3, PPP2R1B, PSMB4, PSMD13, PTGER1, RPS27A, SEMA5B, SLC13A2, SPTB, SRF, TLN1, TNRC6A, UBA52, UBC, ZNF333

Column: pcbi.1004765.s016.xlsx-A_Reactome_gene_lists-Unnamed_333
Genes (30): CDKN2B, CERS3, DEFB125, ELOB, GGA3, GPR37, KIF3A, LEFTY2, LIPC, LSM3, NPW, NUP153, OR5M10, PDE3B, POLD4, POM121, PPP2R5A, PSMB5, PSMD14, PTGER2, RPS6KB2, SENP1, SLC13A3, SPTBN1, SRGAP1, TNRC6A, TNRC6B, UBB, VAV1, ZNF334

Column: pcbi.1004765.s016.xlsx-A_Reactome_gene_lists-Unnamed_334
Genes (31): CDON, CERS4, DEFB126, ELOA, GGCX, GPR37L1, IGLL5, KIF3B, LEP, LIPE, LSM4, NPY, NUP155, OR5M11, PDE5A, POLE, PPM1B, PPP2R5B, PSMB6, PSMD2, PTGER3, SENP2, SHC1, SLC13A4, SPTBN2, SRGAP2, TNRC6B, TNRC6C, UBC, VCL, ZNF337

Column: pcbi.1004765.s016.xlsx-A_Reactome_gene_lists-Unnamed_335
Genes (30): CENPA, CERS5, DEFB127, GH1, GPR39, KIF3C, LGI1, LMF1, LSM5, NPY1R, NUP160, OR5M3, PDE9A, POLE2, PPP2CA, PPP2R5C, PSMB7, PSMD3, PTGER4, SENP5, SHC2, SLC13A5, SPTBN4, SRGAP3, TGFB1, TNRC6C, TP53, VAV1, VWF, ZNF33A

Column: pcbi.1004765.s016.xlsx-A_Reactome_gene_lists-Unnamed_336
Genes (29): CENPC, CERS6, DEFB128, GHRL, GPR4, KIF4A, LGI2, LMF2, LSM6, NPY2R, NUP188, OR5M8, PDGFA, POM121, PPP2CB, PPP2R5D, PSMB8, PSMD4, PTGFR, SERPINA1, SHC3, SLC14A1, SPTBN5, STARD13, TPR, TRAT1, VAV2, WDR83, ZNF33B

Column: pcbi.1004765.s016.xlsx-A_Reactome_gene_lists-Unnamed_337
Genes (30): CENPE, CES1, DEFB129, GIP, GPR55, KIF4B, LGI3, LPA, LSM7, NPY4R, NUP205, OR5M9, PDGFB, POT1, PPP2R1A, PPP2R5E, PSMB9, PSMD5, PTGIR, SKP1, SLC14A2, SLC17A5, SRC, STARD8, TRIB3, TSC1, TSG101, VAV3, YWHAB, ZNF34

Column: pcbi.1004765.s016.xlsx-A_Reactome_gene_lists-Unnamed_338
Genes (28): CENPF, CES2, DEFB130A, GLB1, GPR65, KIF5A, LGI4, LPCAT1, MAEL, NPY5R, NUP210, OR5P2, PDPK1, PPP1CB, PPP2R1B, PPP5C, PSMC1, PSMD6, PTH, SLC15A1, SLC35A1, SOS1, STAT3, SYDE1, TSC2, TXNRD1, VCL, ZNF343

Column: pcbi.1004765.s016.xlsx-A_Reactome_gene_lists-Unnamed_339
Genes (28): CENPH, CETP, DEFB131A, GMPPA, GPR68, KIF5B, LIMK1, LPCAT2, MAGOH, NTS, NUP214, OR5P3, PDPN, PPP1CC, PPP2R5A, PRKCQ, PSMC2, PSMD7, PTH1R, SLC15A2, SMC1A, SPRED1, SYDE2, SYNGAP1, TXN, UBA52, VWF, ZNF347

Column: pcbi.1004765.s016.xlsx-A_Reactome_gene_lists-Unnamed_340
Genes (28): CENPI, CGA, DEFB132, GMPPB, GPRC6A, KIF5C, LIMK2, LPCAT3, MAML1, NTSR1, NUP35, OR8U3, PECAM1, PPP1R12A, PPP2R5B, PRNP, PSMC3, PSMD8, PTH2, SLC15A3, SMC3, SPRED2, TAGAP, TEK, TXN2, UBB, WDR83, ZNF350

Column: pcbi.1004765.s016.xlsx-A_Reactome_gene_lists-Unnamed_341
Genes (27): CENPK, CH25H, GNAT3, GRB2, KIFAP3, LIN28A, LPCAT4, MAML2, NTSR2, NUP37, OR5T1, PF4, PPP1R12B, PPP2R5C, PSEN2, PSMC4, PSMD9, PTH2R, SLC15A4, SMC5, SPRED3, TAOK1, THEM4, TXNRD1, UBC, YWHAB, ZNF354A

Column: pcbi.1004765.s016.xlsx-A_Reactome_gene_lists-Unnamed_342
Genes (28): CENPL, CHAT, DEFB134, GNB3, GRIN1, KIR2DL1, LPGAT1, LPL, MAML3, NUP43, OBSCN, OR5T2, PF4V1, PPP2CA, PPP2R5D, PSENEN, PSMC5, PSME1, PTHLH, SLC16A1, SMC6, SPTA1, TAX1BP3, TLN1, TXNRD2, VAMP1, VAV1, ZNF354B

Column: pcbi.1004765.s016.xlsx-A_Reactome_gene_lists-Unnamed_343
Genes (28): CENPM, CHD9, DEFB135, GNE, GRIN2A, KIR2DL2, LPIN1, LYN, MAMLD1, NUP50, OPN1LW, OR5T3, PFN1, PPP2CB, PPP2R5E, PSMA1, PSMC6, PSME2, PYY, SLC16A10, SP100, SPTAN1, TIAM1, TNRC6A, UBA52, VAMP2, VCL, ZNF354C

Column: pcbi.1004765.s016.xlsx-A_Reactome_gene_lists-Unnamed_344
Genes (28): CENPN, CHKA, DEFB136, GNG13, GRIN2B, KIR2DL3, LPIN2, MAFA, MAPK11, NUP54, OPN1MW, OR5V1, PHF21A, PPP2R1A, PPP5C, PSMA2, PSMD1, PSME3, QRFP, SLC16A3, SPON1, SPTB, TIAM2, TNRC6B, UBB, VPS28, VWF, ZNF37A

Column: pcbi.1004765.s016.xlsx-A_Reactome_gene_lists-Unnamed_345
Genes (28): CENPO, CHKB, DEFB4A, GNPNAT1, GRIN2C, KIR2DL4, LPIN3, MAP2K1, MAPK14, NUP62, OPN1SW, OR5W2, PIK3CA, PPP2R1B, PRKACA, PSMA3, PSMD10, PSME4, QRFPR, SLC16A7, SPON2, SPTBN1, TNRC6C, TRIO, UBC, VPS37A, WDR83, ZNF382

Column: pcbi.1004765.s016.xlsx-A_Reactome_gene_lists-Unnamed_346
Genes (28): CENPP, CHP1, DET1, GOLGA2, GRIN2D, KIR2DS1, LPL, MAP2K2, MAPK3, NUP85, OPN3, OR6A2, PIK3CB, PPP2R2A, PRKCD, PSMA4, PSMD11, PSMF1, RAMP1, SLC16A8, SPTBN2, SRD5A3, TRAT1, TRIP10, UBE2C, VPS37B, YWHAB, ZNF383

Column: pcbi.1004765.s016.xlsx-A_Reactome_gene_lists-Unnamed_347
Genes (27): CENPQ, CHPF, DHX36, GORASP1, GRK5, KIR2DS2, LRP2, MAP2K6, MAPKAPK2, NUP88, OPN4, OR6B1, PIK3CD, PPP2R2D, PRL, PSMA5, PSMD12, PTAFR, PTEN, RAMP2, SLC17A1, SPTBN4, TRIB3, UBE2D1, VAV1, VPS37C, ZNF394

Column: pcbi.1004765.s016.xlsx-A_Reactome_gene_lists-Unnamed_348
Genes (27): CENPT, CHPF2, DHX58, GOSR2, GRM1, KIR3DL1, LSS, MAP3K11, NUP93, OPN5, OR6B2, PIK3CG, PPP2R3B, PRLR, PSMA6, PSMD13, PTGER1, PTK2, RAMP3, SLC17A3, SPTBN5, ST3GAL1, TSC2, UBE2D2, VAV2, VPS37D, ZNF398

Column: pcbi.1004765.s016.xlsx-A_Reactome_gene_lists-Unnamed_349
Genes (28): CENPU, CHPT1, DHX9, GPAA1, GRM2, KIR3DL2, LTA4H, MAPK1, MARS2, NUP98, OPRD1, OR6B3, PIK3R1, PPP2R5A, PSMA1, PSMA7, PSMD14, PTGFR, PTPN11, RGR, SLC17A5, SRC, ST3GAL2, UBA52, UBE2D3, VAV3, VPS4A, ZNF41

Column: pcbi.1004765.s016.xlsx-A_Reactome_gene_lists-Unnamed_350
Genes (28): CER1, CHRM3, DLG4, GPR119, GRM3, KIT, LTC4S, MAPK11, MBD2, NUP58, OPRK1, OR6C1, PIK3R2, PPP2R5B, PSMA2, PSMA8, PSMD2, PTK2, PTPRA, RHO, SLC17A6, ST3GAL3, SYK, UBB, UBE2E1, VPS4B, WAS, ZNF415

Column: pcbi.1004765.s016.xlsx-A_Reactome_gene_lists-Unnamed_351
Genes (28): CFLAR, CHST1, DNM1, GRIA1, GRM4, KITLG, MAPK12, MAPKAPK2, MBD3, NUP42, OPRL1, OR6C2, PIK3R3, PPP2R5C, PSMA3, PSMB1, PSMD3, PTPRA, RAC1, RLN2, SLC17A7, ST3GAL4, SYNGAP1, UBC, UBN1, VTA1, WASF1, ZNF416

Column: pcbi.1004765.s016.xlsx-A_Reactome_gene_lists-Unnamed_352
Genes (28): CFTR, CHST11, DNM2, GRM5, GRP, KL, MAPK14, MBOAT1, MED1, OGN, OPRM1, OR6C3, PIK3R5, PPP2R5D, PSMA4, PSMB10, PSMD4, QRFP, RAF1, RLN3, SLC17A8, ST3GAL5, TAB1, ULK1, VAV1, WASF2, XPO1, ZNF417

Column: pcbi.1004765.s016.xlsx-A_Reactome_gene_lists-Unnamed_353
Genes (28): CGA, CHST12, DNM3, GRM6, GRPEL1, KLB, MAPK3, MBOAT2, MED10, OMD, OR10A2, OR6C4, PIK3R6, PPP2R5E, PSMA5, PSMB11, PSMD5, QRFPR, RALA, RRH, SLC18A1, ST3GAL6, TAB2, UVRAG, VCL, WASF3, XRCC4, ZNF418

Column: pcbi.1004765.s016.xlsx-A_Reactome_gene_lists-Unnamed_354
Genes (28): CGN, CHST13, DOCK1, GRM7, GRPEL2, KLC1, MARK3, MBOAT7, MED12, OPN1LW, OR10A3, OR6C6, PLA2G4A, PRDM9, PSMA6, PSMB2, PSMD6, RAF1, RALB, RXFP1, SLC18A2, ST6GAL1, TAB3, VCP, VWF, WASL, XRCC5, ZNF419

Column: pcbi.1004765.s016.xlsx-A_Reactome_gene_lists-Unnamed_355
Genes (28): CHD8, CHST14, DTX3L, GRM8, GSK3A, KLC2, MBTPS1, MED1, MED13, OPN1MW, OR10A4, OR6C65, PLAT, PRIM1, PSMA7, PSMB3, PSMD7, RALGDS, RAP1A, RXFP2, SLC1A1, ST6GAL2, TEC, VEGFA, WDR83, WIPF1, XRCC6, ZNF420

Column: pcbi.1004765.s016.xlsx-A_Reactome_gene_lists-Unnamed_356
Genes (27): CHEK1, CHST15, DTX4, GRP, GSN, KLC3, MBTPS2, MED10, MED14, OPN1SW, OR10A5, OR6C68, PLAU, PRIM2, PSMA8, PSMB4, PSMD8, RAP1A, RAP1B, RXFP3, SLC1A2, ST6GALNAC1, TEK, VHL, WIPF2, YWHAB, ZNF425

Column: pcbi.1004765.s016.xlsx-A_Reactome_gene_lists-Unnamed_357
Genes (27): CHN1, CHST2, DUSP1, GRPR, GSPT2, IKBKB, KLC4, MCEE, MED11, MED15, OR10A6, OR6C70, OS9, PLAUR, PRKACA, PSMB1, PSMB5, PSMD9, RAP1B, RAPGEF2, RXFP4, SLC1A3, ST6GALNAC2, THEM4, WDR45, WIPF3, ZNF426

Column: pcbi.1004765.s016.xlsx-A_Reactome_gene_lists-Unnamed_358
Genes (26): CHN2, CHST3, DUSP10, GZMH, HBEGF, IKBKE, KLHL13, ME1, MED12, MED16, OR10A7, OR6C74, PLCG1, PRKAR2B, PSMB10, PSMB6, PSME1, RAPGEF1, RASA1, S1PR1, SLC1A4, ST6GALNAC3, TLN1, WDR45B, XPO1, ZNF429

Column: pcbi.1004765.s016.xlsx-A_Reactome_gene_lists-Unnamed_359
Genes (27): CHRDL1, CHST5, DUSP16, H2AB1, HCAR1, IKBKG, KLHL20, MED1, MED13, MED17, OR10AC1, OR6C75, PABPN1, PLCG2, PRKCA, PSMB11, PSMB7, PSME2, RAPGEF2, RASA2, S1PR2, SLC1A5, ST6GALNAC4, TNRC6A, WIPI1, YWHAB, ZNF43

Column: pcbi.1004765.s016.xlsx-A_Reactome_gene_lists-Unnamed_360
Genes (27): CHRM1, CHST6, DUSP2, H2AX, HCAR2, IL17RD, KLHL21, MED10, MED13L, MED20, OR10AD1, OR6C76, PACS1, PLEK, PRKCB, PSMB2, PSMB8, PSME3, RASA1, RASA3, S1PR3, SLC1A6, ST6GALNAC5, TNRC6B, WIPI2, YWHAE, ZNF430

Column: pcbi.1004765.s016.xlsx-A_Reactome_gene_lists-Unnamed_361
Genes (27): CHRM2, CHST7, DUSP3, H2AZ1, HCAR3, IL1B, KLHL9, MED11, MED14, MED23, OR10AG1, OR6F1, PAK2, PLG, PSMA1, PSMB3, PSMB9, PSME4, RASA2, RASA4, S1PR4, SLC1A7, ST6GALNAC6, TNRC6C, YWHAE, YWHAG, ZNF431

Column: pcbi.1004765.s016.xlsx-A_Reactome_gene_lists-Unnamed_362
Genes (25): CHRM3, CHST9, DUSP4, H2BC12L, HCRT, IL2, KLRB1, MED12, MED15, MED24, OR10C1, OR6J1, PBRM1, PSMA2, PSMB4, PSMC1, PSMF1, RASA3, RASAL1, S1PR5, SLC20A1, ST8SIA1, TRAF6, YWHAH, ZNF432

Column: pcbi.1004765.s016.xlsx-A_Reactome_gene_lists-Unnamed_363
Genes (25): CHRM4, CHSY1, DUSP5, H3-3A, HCRTR1, IL2RA, KLRC1, MED13, MED16, MED25, OR10D3, OR6K2, PPBP, PSMA3, PSMB5, PSMC2, PTTG1, RASA4, RASAL2, SAA1, SLC20A2, ST8SIA2, TRAT1, YWHAQ, ZNF433

Column: pcbi.1004765.s016.xlsx-A_Reactome_gene_lists-Unnamed_364
Genes (25): CHRM5, CHSY3, DUSP6, HCRTR2, HDAC7, IL2RB, KLRD1, MED13L, MED17, MED26, OR6K3, PC, PPIA, PSMA4, PSMB6, PSMC3, RAB1A, RASAL1, RASAL3, SCT, SLC22A1, ST8SIA3, TRIB3, YWHAZ, ZNF436

Column: pcbi.1004765.s016.xlsx-A_Reactome_gene_lists-Unnamed_365
Genes (26): CHUK, CIAO1, DUSP7, HDGF, HEBP1, IL2RG, KLRF1, MED14, MED18, MED27, OR10G2, OR6K6, PCCA, PPIL2, PSMA5, PSMB7, PSMC4, RAB1B, RASAL2, RASGEF1A, SCTR, SLC22A11, ST8SIA4, TSC2, ZNF439, ZW10

Column: pcbi.1004765.s016.xlsx-A_Reactome_gene_lists-Unnamed_366
Genes (26): CIAPIN1, CIT, DUSP8, HERC2, HRAS, IL3, KLRG1, MED15, MED19, MED30, OR10G3, OR6M1, PCCB, PPP2CA, PSMA6, PSMB8, PSMC5, RAB2A, RASAL3, RASGRF1, SHH, SLC22A12, ST8SIA5, TXK, ZNF440, ZWILCH

Column: pcbi.1004765.s016.xlsx-A_Reactome_gene_lists-Unnamed_367
Genes (26): CKAP5, CKB, DUSP9, HERPUD1, HRH1, IL3RA, KLRK1, MED16, MED20, MED31, OR10G4, OR6N1, PDCD6IP, PPP2CB, PSMA7, PSMB9, PSMC6, RAB8A, RASGEF1A, RASGRF2, SLC22A15, SMO, ST8SIA6, UBA52, ZNF441, ZWINT

Column: pcbi.1004765.s016.xlsx-A_Reactome_gene_lists-Unnamed_368
Genes (25): CKM, CLASP1, DYNC1H1, H2AC4, HRH2, IL5, KRAS, MED17, MED21, MED4, OR10G6, OR6N2, PDGFA, PPP2R1A, PSMA8, PSMC1, PSMD1, RAD21, RASGRF1, RASGRP1, SLC22A16, SST, STAG1, UBB, ZNF442

Column: pcbi.1004765.s016.xlsx-A_Reactome_gene_lists-Unnamed_369
Genes (25): CKMT1A, CLASP2, DYNC1I1, H2AC6, HRH3, IL5RA, LAIR1, MED18, MED22, MED6, OR10G7, OR6P1, PDGFB, PPP2R1B, PSMB1, PSMC2, PSMD10, RAE1, RASGRF2, RASGRP2, SLC22A17, SSTR1, STAG2, UBC, ZNF443

Column: pcbi.1004765.s016.xlsx-A_Reactome_gene_lists-Unnamed_370
Genes (25): CKMT2, CLIP1, DYNC1I2, H2AC7, HRH4, IQGAP1, LAIR2, MED19, MED23, MED7, OR10G8, OR6Q1, PDGFRA, PPP2R5A, PSMB10, PSMC3, PSMD11, RANBP2, RASGRP1, RASGRP3, SLC67A1, SSTR2, STS, UBE2D1, ZNF445

Column: pcbi.1004765.s016.xlsx-A_Reactome_gene_lists-Unnamed_371
Genes (25): CLIP3, CLOCK, DYNC1LI2, H2AC14, HTR1A, IRAK1, LAT, MED20, MED24, MED8, OR10G9, OR6S1, PDGFRB, PPP2R5B, PSMB11, PSMC4, PSMD12, RANGAP1, RASGRP3, RASGRP4, SLC22A2, SSTR3, STT3A, UBE2D2, ZNF446

Column: pcbi.1004765.s016.xlsx-A_Reactome_gene_lists-Unnamed_372
Genes (24): CLPS, DYNC2H1, H2BC1, HTR1B, IRAK2, LCK, MED21, MED25, MEN1, OR10H1, OR6T1, PDPK1, PPP2R5C, PSMB2, PSMC5, PSMD13, RASGRP4, RB1, RBX1, SLC22A3, SSTR4, STX5, UBE2N, ZNF45

Column: pcbi.1004765.s016.xlsx-A_Reactome_gene_lists-Unnamed_373
Genes (25): CLTA, CMPK1, DYNC2LI1, H2BC3, HTR1D, IRAK3, LCP2, MED22, MED26, METTL1, OR10H2, OR6V1, PIK3CA, PPP2R5D, PSMB3, PSMC6, PSMD14, RBBP4, RBX1, RGS18, SLC22A4, SSTR5, SUMF1, UBE2V1, ZNF454

Column: pcbi.1004765.s016.xlsx-A_Reactome_gene_lists-Unnamed_374
Genes (24): CLTB, CNDP2, DYNLL1, HTR1E, IRAK4, LGMN, MED23, MED27, METTL14, OR10H3, OR6X1, PIK3CB, PPP2R5E, PSMB4, PSMD1, PSMD2, RBL1, RELA, RGS19, SLC22A5, SUCNR1, SUMF2, VAV1, ZNF460

Column: pcbi.1004765.s016.xlsx-A_Reactome_gene_lists-Unnamed_375
Genes (25): CLTC, COASY, DYNLL2, H2BC5, HTR1F, IRF1, LILRA1, MED24, MED29, METTL3, OR10H4, OR6Y1, PIK3CD, PRCP, PSMB5, PSMD10, PSMD3, RBL2, RGS2, RHOA, SLC22A6, SUMO1, TAAR1, VAV2, ZNF461

Column: pcbi.1004765.s016.xlsx-A_Reactome_gene_lists-Unnamed_376
Genes (25): CERT1, CMA1, DZIP3, H2BC9, HTR2A, IRF2, LILRA2, MED25, MED30, MLST8, OR10H5, OR7A10, PIK3R1, PRKACA, PSMB6, PSMD11, PSMD4, RCC2, RGS21, RICTOR, SLC22A7, SUMO2, TAAR2, VAV3, ZNF468

Column: pcbi.1004765.s016.xlsx-A_Reactome_gene_lists-Unnamed_377
Genes (24): CNGA1, COMT, ECSIT, H2BC11, HTR2B, IRF3, LILRA3, MED26, MED31, MNAT1, OR10J1, OR7A17, PIK3R2, PRKACB, PSMB7, PSMD12, PSMD5, RFC1, RIPK2, RPS27A, SLC22A8, SUMO3, VCL, ZNF470

Column: pcbi.1004765.s016.xlsx-A_Reactome_gene_lists-Unnamed_378
Genes (23): CNGB1, COQ2, EDA, H2BC12, HTR2C, IRF7, LILRA4, MED27, MED4, MOV10L1, PIK3R3, PRKACG, PSMB8, PSMD13, PSMD6, RFC2, RIT1, RPS6KA1, SLC24A1, SYVN1, TAAR5, VWF, ZNF471

Column: pcbi.1004765.s016.xlsx-A_Reactome_gene_lists-Unnamed_379
Genes (25): CNKSR1, COQ3, EDA2R, H2BC13, HTR4, IRS1, LILRA5, MED29, MED6, MT-CO1, OR10J4, OR7A5, PLCG1, PRKAR1A, PSMB9, PSMD14, PSMD7, RFC3, RIT2, RPS6KA2, SLC24A2, TAAR6, TDG, WDR83, ZNF473

Column: pcbi.1004765.s016.xlsx-A_Reactome_gene_lists-Unnamed_380
Genes (25): CNKSR2, COQ5, EDAR, H2BC14, HTR5A, IRS2, LILRA6, MED30, MED7, MT-CO2, OR10J5, OR7C1, POLR2A, PRKAR1B, PSMC1, PSMD2, PSMD8, RFC4, RPS27A, RPS6KA3, SLC24A3, TAAR8, TFG, YWHAB, ZNF479

Column: pcbi.1004765.s016.xlsx-A_Reactome_gene_lists-Unnamed_381
Genes (23): CNR1, COQ6, EDARADD, H2BC15, HTR6, ISG15, LILRB1, MED31, MED8, MT-CO3, OR7C2, POLR2B, PRKAR2A, PSMC2, PSMD3, PSMD9, RFC5, RPS6KA1, SAA1, SLC24A4, TAAR9, TGFA, ZNF480

Column: pcbi.1004765.s016.xlsx-A_Reactome_gene_lists-Unnamed_382
Genes (24): CNR2, COQ7, EEA1, H2BC17, HTR7, ITCH, LILRB2, MED4, MED9, MTA1, OR10K1, OR7D2, POLR2C, PRKAR2B, PSMC3, PSMD4, PSME1, RPA1, RPS6KA2, SHC1, SLC24A5, TAC1, THBS1, ZNF483

Column: pcbi.1004765.s016.xlsx-A_Reactome_gene_lists-Unnamed_383
Genes (24): CNTN1, COX10, EGF, H3C1, IAPP, ITGA2B, LILRB3, MED6, MEF2A, MTA2, OR10K2, OR7D4, POLR2D, PRKCA, PSMC3IP, PSMD5, PSME2, RPA2, RPS6KA3, SHC2, SLC25A10, TAC3, THBS2, ZNF484

Column: pcbi.1004765.s016.xlsx-A_Reactome_gene_lists-Unnamed_384
Genes (24): COL4A1, COX11, EGFR, H4C1, IHH, ITGAM, LILRB4, MED7, MEF2B, MTA3, OR10P1, OR7E24, POLR2E, PRKCB, PSMC4, PSMD6, PSME3, RPA3, RPS6KA5, SHC3, SLC26A1, TACR1, THSD1, ZNF485

Column: pcbi.1004765.s016.xlsx-A_Reactome_gene_lists-Unnamed_385
Genes (24): COL4A2, COX14, EGR1, H2AC18, IL17RD, ITGB2, LILRB5, MED8, MEF2C, MTERF1, OR10Q1, OR7G1, POLR2F, PRKCD, PSMC5, PSMD7, PSME4, RPA4, RPS6KB2, SLC26A2, SOS1, TACR2, THSD4, ZNF486

Column: pcbi.1004765.s016.xlsx-A_Reactome_gene_lists-Unnamed_386
Genes (24): COL4A3, COX15, EIF2AK2, H2AC20, IL2, ITGB3, LNPEP, MED9, MEF2D, MTF2, OR10R2, OR7G2, POLR2G, PRKCE, PSMC6, PSMD8, PSMF1, RPS27, RTN4, SLC26A3, SPRED1, TACR3, THSD7A, ZNF490

Column: pcbi.1004765.s016.xlsx-A_Reactome_gene_lists-Unnamed_387
Genes (24): COL4A4, COX16, EIF4A1, H2BC21, IL2RA, ITK, LRR1, MET, MGLL, MTOR, OR10S1, OR7G3, POLR2H, PRKCG, PSMD1, PSMD9, PSPN, RPS27A, SH3GL2, SLC26A4, SPRED2, TAS1R1, THSD7B, ZNF492

Column: pcbi.1004765.s016.xlsx-A_Reactome_gene_lists-Unnamed_388
Genes (24): COL4A5, COX18, EIF4A2, H3C15, IL2RB, ITPR1, LRRC41, MLYCD, MMP2, MYBL1, OR10T2, OR8A1, POLR2I, PRKCH, PSMD10, PSME1, PTK2, RRM2, SHC1, SLC26A6, SPRED3, TAS1R2, TMED10, ZNF493

Column: pcbi.1004765.s016.xlsx-A_Reactome_gene_lists-Unnamed_389
Genes (24): COL6A1, COX19, EIF4A3, H2BC26, IL2RG, ITPR2, LRSAM1, MMAA, MMP9, MYC, OR10V1, OR8B12, POLR2J, PRKCQ, PSMD11, PSME2, PTPN11, SDCCAG8, SHC2, SLC26A7, SPTA1, TAS1R3, TMED2, ZNF496

Column: pcbi.1004765.s016.xlsx-A_Reactome_gene_lists-Unnamed_390
Genes (24): COL6A2, COX20, EIF4E, HSCB, IL3, ITPR3, LTN1, MSMO1, MSN, NARS1, OR10W1, OR8B2, POLR2K, PRKCZ, PSMD12, PSME3, PTPRA, SEC13, SHC3, SLC26A9, SPTAN1, TAS2R1, TPR, ZNF500

Column: pcbi.1004765.s016.xlsx-A_Reactome_gene_lists-Unnamed_391
Genes (24): COL6A3, COX4I1, EIF4E2, HSP90B1, IL3RA, JAK1, LYN, MTF1, MYF5, NARS2, OR10X1, OR8B3, POLR2L, PRKG1, PSMD13, PSME4, PTPRC, SEH1L, SLC27A1, SMPD2, SPTB, TAS2R10, TRAPPC1, ZNF506

Column: pcbi.1004765.s016.xlsx-A_Reactome_gene_lists-Unnamed_392
Genes (24): COL6A5, COX5A, EIF4E3, HSPA5, IL5, JAK2, MADCAM1, MTM1, MYF6, NCBP1, OR10Z1, OR8B4, POM121, PRKG2, PSMD14, PSMF1, RAC1, SET, SLC27A4, SORCS3, SPTBN1, TAS2R13, TRAPPC10, ZNF510

Column: pcbi.1004765.s016.xlsx-A_Reactome_gene_lists-Unnamed_393
Genes (24): COL6A6, COX5B, EIF4G1, HSPA9, IL5RA, JAK3, KMT5A, MALT1, MTMR1, MYH10, NCBP2, OR11A1, OR8B8, POMC, PROC, PSMD2, PTAFR, RAC2, SLC27A6, SOS1, SPTBN2, TAS2R14, TRAPPC2, ZNF514

Column: pcbi.1004765.s016.xlsx-A_Reactome_gene_lists-Unnamed_394
Genes (24): COL9A1, COX6A1, EIF4G2, HSPD1, INSL3, JUN, MAP3K14, MTMR14, MYH11, NCOA1, OR11G2, OR8D1, PORCN, PROCR, PSMD3, PTK2, RAF1, SFI1, SLC28A1, SOS2, SPTBN4, TAS2R16, TRAPPC2L, ZNF517

Column: pcbi.1004765.s016.xlsx-A_Reactome_gene_lists-Unnamed_395
Genes (24): COL9A2, COX6B1, EIF4G3, HSPG2, INSL5, KBTBD7, MAP3K7, MTMR2, MYH14, NCOA2, OR11H1, OR8D2, PPIA, PROS1, PSMD4, PTK2B, RANBP9, SGO1, SLC28A2, SPRED1, SPTBN5, TAS2R19, TRAPPC3, ZNF519

Column: pcbi.1004765.s016.xlsx-A_Reactome_gene_lists-Unnamed_396
Genes (24): COL9A3, COX6C, ELK1, HYOU1, IQGAP1, KIR2DS2, MAP3K8, MTMR3, MYH9, NCOA6, OR11H2, OR8D4, PPP1R3C, PRTN3, PSMD5, PTPN1, RAP1A, SGO2, SLC28A3, SPRED2, SRC, TAS2R20, TRAPPC4, ZNF528

Column: pcbi.1004765.s016.xlsx-A_Reactome_gene_lists-Unnamed_397
Genes (24): COX7A2L, CPT1A, ELMO1, IAPP, IRS1, KIR2DS4, MAPKAP1, MTMR4, MYL12A, NCOR1, OR11H4, OR8G1, PPP2CA, PSAP, PSMD6, PTPN11, RAP1B, SKA1, SLC29A1, SPRED3, SYNGAP1, TAS2R3, TRAPPC5, ZNF529

Column: pcbi.1004765.s016.xlsx-A_Reactome_gene_lists-Unnamed_398
Genes (23): COX7B, CPT1B, ELMO2, IDH3G, IRS2, KIR2DS5, MDM2, MTMR6, MYL12B, NCOR2, OR11H6, PPP2CB, PSMD7, PTGIR, PTPN2, RAPGEF2, SKA2, SLC29A2, SPTA1, TAC1, TAS2R30, TRAPPC6A, ZNF530

Column: pcbi.1004765.s016.xlsx-A_Reactome_gene_lists-Unnamed_399
Genes (24): COX7C, CRABP1, ENAH, IGF1, ITGA2B, KIR3DS1, MGRN1, MTMR7, MYL6, NEDD4L, OR11H7, OR8G5, PPP2R1A, PSMD8, PTK2, PTPN6, RASA1, SKP1, SLC29A3, SPTAN1, TAC3, TAS2R31, TRAPPC6B, ZNF540

Column: pcbi.1004765.s016.xlsx-A_Reactome_gene_lists-Unnamed_400
Genes (24): COX8A, CRABP2, EP300, IGF2, ITGB3, KIT, MICA, MTTP, MYL9, NELFA, OR11L1, OR8H1, PPP2R1B, PSMD9, PTPN1, PTPRA, RASA2, SKP2, SLC29A4, SPTB, TACR1, TAS2R38, TRAPPC9, ZNF543

Column: pcbi.1004765.s016.xlsx-A_Reactome_gene_lists-Unnamed_401
Genes (24): CPNE1, CREB1, ERAP1, IGFALS, ITPR1, KITLG, MICB, MMUT, MYO10, NELFB, OR12D2, OR8H2, PPP2R5A, PSME1, PTPN11, RAE1, RASA3, SLC2A1, SMC1A, SPTBN1, TACR2, TAS2R39, TUSC3, ZNF544

Column: pcbi.1004765.s016.xlsx-A_Reactome_gene_lists-Unnamed_402
Genes (23): CPNE3, CREBBP, ERAP2, IGFBP1, ITPR2, KL, MVD, MYOD1, NELFCD, OR12D3, OR8H3, PPP2R5B, PSME2, PTPN6, RAF1, RASA4, SLC2A10, SMC2, SPTBN2, TACR3, TAS2R4, UAP1, ZNF546

Column: pcbi.1004765.s016.xlsx-A_Reactome_gene_lists-Unnamed_403
Genes (23): CPNE6, CRH, ERBB2, IGFBP2, ITPR3, KLB, MVK, MYOG, NELFE, OR13A1, OR8I2, PPP2R5C, PSME3, RAB5A, RANBP2, RASAL1, SLC2A11, SMC3, SPTBN4, TAS2R40, TBXA2R, UBA2, ZNF547

Column: pcbi.1004765.s016.xlsx-A_Reactome_gene_lists-Unnamed_404
Genes (24): CPNE7, CRHR1, ERBB3, IGFBP3, ITSN1, KLRC2, MKRN1, NANOG, NCOA1, NFIA, OR13C2, OR8J1, PPP2R5D, PSME4, RAC1, RAP1A, RASAL2, SLC2A12, SMC4, SPTBN5, TAS2R41, TEK, UBE2I, ZNF548

Column: pcbi.1004765.s016.xlsx-A_Reactome_gene_lists-Unnamed_405
Genes (24): CPOX, CRHR2, ERBB4, IGFBP4, JAK1, KLRD1, MLST8, NCAM1, NCOA2, NFIB, OR13C3, OR8J2, PPP2R5E, PSMF1, RAC2, RAP1B, RASAL3, SLC2A13, SPC24, SQSTM1, TAS2R42, TLN1, UGGT1, ZNF549

Column: pcbi.1004765.s016.xlsx-A_Reactome_gene_lists-Unnamed_406
Genes (24): CPS1, CRK, EREG, IGFBP5, JAK2, KLRK1, MOV10, NCAN, NCOA3, NFIC, OR13C4, OR8J3, PRELP, PTTG1, RACGAP1, RAPGEF1, RASGEF1A, SLC2A2, SPC25, SRC, TAS2R43, TRH, UGGT2, ZNF550

Column: pcbi.1004765.s016.xlsx-A_Reactome_gene_lists-Unnamed_407
Genes (24): CPT1A, CRKL, EVL, IGFBP6, JAK3, KRAS, MRC1, NCK1, NCOA6, NFIX, OR13C5, OR8K1, PSEN2, RAB1A, RAD51B, RAPGEF2, RASGRF1, SLC2A3, SPDL1, STAT3, TAS2R45, TRHR, USO1, ZNF551

Column: pcbi.1004765.s016.xlsx-A_Reactome_gene_lists-Unnamed_408
Genes (23): CPT1B, CXCL8, FADD, KALRN, KSR1, MRC2, NCK2, NCOR1, OR13C8, OR8K3, PSENEN, RAB1B, RAD51C, RASA1, RASGRF2, SLC2A4, SNU13, SSNA1, SYNGAP1, TAS2R46, TRIO, VKORC1, ZNF552

Column: pcbi.1004765.s016.xlsx-A_Reactome_gene_lists-Unnamed_409
Genes (24): CPT2, CSF2, FBXO17, GALNT17, INHA, KBTBD7, KSR2, MTOR, NCOA1, NCOR2, NKX2-5, OR13C9, OR8K5, PSIP1, RAB2A, RAF1, RASA2, RASGRP1, SLC2A5, STAG1, TAS2R5, TEK, TRPC3, ZNF554

Column: pcbi.1004765.s016.xlsx-A_Reactome_gene_lists-Unnamed_410
Genes (24): CPTP, CSF2RA, FBXO2, INHBA, KEL, LAMTOR2, NCF1, NCOA2, NEU1, NOTCH1, OR13D1, OR8S1, PSMA1, RAB8A, RAP1A, RASA3, RASGRP3, SLC2A6, STAG2, TAS2R50, THEM4, TRPC6, WRN, ZNF555
